Source: Rummagene, which extracts columns of genes from supplementary tables. Genes are given as human symbols even where the study used another organism, and not in the table's order.

Genes (5): BAX, BCL2, CASP3, HIF1A, VEGFA
Column: medicina-61-01599.nxml-Table_2-Gene_Symbol

Paper: PMC12471335
